Paper: PMC8184830
Gene lists read by software from the paper's tables and supplementary files (Rummagene). Names were converted to human gene symbols, whatever the organism studied; row order is not kept.

Column: 42003_2021_2223_MOESM4_ESM.xlsx-Polydactyly_integrated-Supplementary_Data_1_List_of_differentially_expressed_genes_in_each_cell_cluster_identified_by_Seurat_in_polydactyly; 42003_2021_2223_MOESM4_ESM.xlsx-Polydactyly_integrated-Unnamed_7
Caption: unit containing onychofibroblasts by removing volar skin, distal phalangeal bone and nail plate (Fig. **1**)  Supplementary Data 1
Genes (1724): A2M A2ML1 AADACL2 AARD ABCA10 ABCA6 ABCA8 ABCA9 ABCB1 ABCC9 ABCG2 ABI3 ABI3BP ABL2 ABLIM3 ACAN ACE ACER1 ACKR1 ACKR3 ACTA2 ACTG2 ACTN1 ACVRL1 ADAMTS1 ADAMTS4 ADAMTS5 ADAMTS6 ADAMTS8 ADAMTS9 ADAP2 ADCY4 ADCYAP1 ADGRB3 ADGRD1 ADGRF5 ADGRG1 ADGRL4 ADIRF ADM ADM5 ADRA2A ADRB2 AEBP1 AFAP1L1 AGT AHNAK2 AIF1 AIF1L AKAP12 AKAP19 AKR1B10 AKR1C1 AKR1C3 ALDH1A1 ALDH1A3 ALDH3A1 ALDH3B2 ALOX15B ALOX5 ALOX5AP ALX3 AMD1 ANGPT1 ANGPT2 ANGPTL1 ANGPTL4 ANGPTL7 ANK3 ANKRD37 ANLN ANOS1 ANXA3 AOC1 AOC3 APCDD1 APLNR APOC1 APOD APOE APOLD1 AQP1 AQP3 AQP5 ARC AREG ARG1 ARHGAP11A ARHGAP15 ARHGAP18 ARHGAP29 ARHGAP4 ARHGDIB ARHGEF15 ARID5A ARL15 ARL4A ARL4C ARL4D ARL6IP1 ARRDC3 ART3 ASCL2 ASF1B ASPG ASPM ASPN ASS1 ATAD2 ATAD5 ATF3 ATP13A3 ATP1A2 ATP1B1 ATP1B3 ATP2A3 ATP6V1C2 AURKA AURKB AVPR1A AVPR2 AZGP1 BAMBI BASP1 BATF BBOX1 BCAM BCAN BCAT1 BCHE BCL2A1 BCL6B BEX1 BGN BHLHE40 BHLHE41 BIRC3 BIRC5 BMP2 BMP5 BMP7 BMPR2 BMX BNC2 BRCA1 BRCA2 BST2 BTG2 BTNL9 BUB1 BUB1B C11orf96 C19orf33 C1QA C1QB C1QC C1QL1 C1QTNF1 C1QTNF3 C1QTNF4 C1R C1S C1orf115 C1orf162 C21orf58 C2CD4B C3 C3AR1 C5AR1 C5orf46 C6orf132 C6orf15 C7 CA14 CA2 CA4 CADM1 CADM2 CADM3 CALB2 CALCRL CALD1 CALML3 CALML5 CALY CAMK2N1 CAPNS2 CAPS CARD18 CASP14 CASQ2 CAV1 CCDC102B CCDC141 CCDC3 CCDC34 CCDC68 CCDC69 CCDC71L CCDC80 CCER2 CCK CCL13 CCL14 CCL2 CCL21 CCL23 CCL3 CCL4 CCL4L2 CCL5 CCL8 CCN1 CCN2 CCNA2 CCNB1 CCNB2 CCR1 CD14 CD163 CD1C CD1E CD2 CD209 CD24 CD248 CD27 CD300E CD300LG CD320 CD34 CD36 CD37 CD3D CD3E CD48 CD52 CD53 CD55 CD68 CD69 CD74 CD83 CD84 CD86 CD93 CDC20 CDC25B CDC42EP3 CDCA2 CDCA3 CDCA5 CDCA7 CDCA8 CDH11 CDH19 CDH5 CDHR1 CDK1 CDKN1A CDKN1C CDKN2B CDKN3 CDO1 CDSN CDT1 CEACAM6 CEBPA CEBPB CEBPD CENPA CENPE CENPF CENPK CENPM CENPU CENPW CEP55 CEP72 CFD CFH CFI CFP CFTR CH25H CHDH CHL1 CHP2 CHRDL1 CHRM3 CILP CILP2 CIT CITED2 CITED4 CKAP2 CKAP2L CKB CKS2 CLCA2 CLDN1 CLDN10 CLDN11 CLDN3 CLDN4 CLDN5 CLDN7 CLEC10A CLEC14A CLEC2A CLEC2B CLEC5A CLEC7A CLIC3 CLIC5 CLSPN CLSTN2 CLTB CLU CMKLR1 CMTM5 CNFN CNKSR3 CNN1 CNTNAP3B COCH COL11A1 COL12A1 COL13A1 COL14A1 COL15A1 COL16A1 COL17A1 COL1A1 COL1A2 COL21A1 COL23A1 COL25A1 COL28A1 COL2A1 COL3A1 COL4A1 COL4A2 COL5A1 COL5A2 COL6A1 COL6A2 COL6A3 COL7A1 COL8A1 COL8A2 COL9A1 COL9A2 COL9A3 COLEC12 COMP CORIN CORO1A COTL1 COX4I2 COXFA4L2 COXFA4L3 CP CPA3 CPE CPM CPVL CPXM1 CPXM2 CRABP1 CRABP2 CRACR2B CREB5 CREG2 CREM CRHBP CRIP1 CRIP2 CRISPLD1 CRISPLD2 CRLF1 CRTAC1 CRYAB CRYBG3 CRYM CSF1R CSF2RB CSGALNACT1 CSRNP1 CSRP1 CSRP2 CST3 CST7 CSTA CTHRC1 CTNNAL1 CTNNBIP1 CTSC CTSG CTSH CTSK CTSS CTSW CUX1 CWH43 CX3CL1 CXADR CXCL1 CXCL12 CXCL14 CXCL2 CXCL3 CXCL8 CXCR4 CYB561A3 CYBA CYBB CYFIP2 CYGB CYP1B1 CYP26B1 CYP4F22 CYSRT1 CYTH4 CYTIP CYTL1 CYYR1 DAB2 DACH1 DACT1 DAPL1 DBI DCD DCLK1 DCN DCT DCX DDIT3 DDIT4 DDIT4L DEFB1 DEGS2 DEPDC1 DGAT2 DHFR DIAPH3 DIO2 DIO3 DIPK1B DIPK2B DKK1 DKK2 DLC1 DLGAP5 DLL4 DLX5 DMKN DMP1 DNAJB1 DNASE1L3 DOC2B DOCK5 DOK2 DPT DSC1 DSC2 DSC3 DSG1 DSG3 DSP DST DUSP1 DUSP14 DUSP2 DUSP4 DUSP5 DUSP6 DYSF EBF1 EBF2 EBF3 ECE1 ECM1 ECRG4 ECSCR ECT2 EDIL3 EDN1 EDN3 EDNRA EDNRB EFCAB14 EFEMP1 EFNA1 EFNB2 EGFL6 EGFL7 EGFR EGR1 EGR2 EGR3 EHD4 EHF ELAPOR1 ELF3 ELF5 ELK3 ELN ELOVL4 EMB EMCN EMP3 EMX2 EN1 ENG ENPEP ENPP2 ENTPD1 ENTPD2 ENTREP1 EPAS1 EPCAM EPHA3 EPHB6 EPHX3 EPPK1 EPS8 EPS8L1 ERBB3 ERG ESAM ESCO2 ETS1 ETS2 EVI2B EVPL EZR F10 F12 F13A1 F3 FABP4 FABP5 FABP7 FAM107A FAM107B FAM110D FAM111B FAM13C FAM162B FAM171A1 FAM180B FAM204A FAM25A FAM3B FAM43A FANCI FAP FBLN1 FBLN2 FBLN5 FBN1 FBXO2 FBXO32 FBXO5 FCER1A FCER1G FCGR2A FCGR2B FCGR3A FEZ1 FGD5 FGF7 FGFBP1 FGFBP2 FGFR2 FGL2 FHL1 FHL2 FIBIN FIGN FILIP1 FILIP1L FLG FLI1 FLRT2 FLT1 FLT4 FMNL1 FMOD FN1 FNDC1 FOLR2 FOSB FOXC1 FOXC2 FOXD1 FOXD3 FOXM1 FOXP1 FOXS1 FPR3 FRZB FST FSTL1 FSTL3 FTL FXYD1 FXYD3 FXYD5 FZD2 G0S2 GABRP GADD45A GADD45B GADD45G GAP43 GAPDHS GARRE1 GAS1 GAS2L3 GAS7 GASK1B GATA2 GATM GBP1 GBP4 GCLC GDF10 GDPD2 GEM GFRA1 GFRA2 GFRA3 GGH GGT5 GIMAP1 GIMAP4 GIMAP6 GIMAP7 GIMAP8 GINS2 GJA1 GJA4 GJB1 GJB2 GJB6 GJC2 GLIPR1 GLTP GLUL GMFG GMPR GNAI2 GNG11 GNLY GPAT3 GPC1 GPC3 GPC6 GPIHBP1 GPM6A GPM6B GPNMB GPR12 GPR143 GPR155 GPR15LG GPR183 GPR34 GPRC5A GPSM2 GPX2 GPX3 GRB10 GREM2 GRHL1 GRIK3 GRP GSN GTSE1 GUCY1A2 GYPC GZMA GZMM H1-1 H1-2 H1-3 H1-4 H1-5 H2AX H2AZ1 H3C2 H4C3 HAPLN1 HAS1 HBA1 HBEGF HCST HECW2 HEG1 HELLS HES1 HES4 HEY1 HEY2 HGF HHIP HIGD1B HJURP HLA-B HLA-DMA HLA-DMB HLA-DPA1 HLA-DPB1 HLA-DQA1 HLA-DQA2 HLA-DQB1 HLA-DQB2 HLA-DRA HLA-DRB1 HLA-DRB5 HLA-E HMCN1 HMGB2 HMGB3 HMGCS2 HMMR HMOX1 HOPX HOXC13 HOXD9 HPGD HPGDS HRH1 HRH2 HS3ST1 HSD11B2 HSPA12A HSPA12B HSPA1A HSPA1B HSPA6 HSPB1 HSPG2 HTRA3 HYAL2 ICAM1 ICAM2 ICOS ID1 ID4 IER2 IER3 IER5L IFFO2 IFI27 IFI30 IFI44L IFI6 IFIT1 IFIT2 IFIT3 IFRD1 IGF1 IGFBP2 IGFBP3 IGFBP4 IGFBP5 IGFBP6 IGFBP7 IGSF1 IGSF6 IKZF1 IL10 IL10RA IL11RA IL18 IL1B IL1R1 IL1R2 IL20RB IL2RA IL32 IL33 IL3RA IL6 IL6ST IL7R IMPA2 INHBA INHBB INMT INPP4B INSIG1 INTS6 IQGAP2 IRAG1 IRF1 IRF4 IRF8 ISG15 ISG20 ISLR ITGA1 ITGA10 ITGA11 ITGA5 ITGA6 ITGA7 ITGA8 ITGAM ITGAX ITGB2 ITGB4 ITGB8 ITGBL1 ITIH5 ITM2A ITPR2 ITPRID2 JAG2 JAM2 JAML JUN JUNB JUP KANK3 KANK4 KCNE4 KCNK7 KCNN3 KCNN4 KCTD12 KDM6B KDR KERA KIAA1549 KIAA1549L KIF11 KIF14 KIF15 KIF20B KIF23 KIF2C KIF4A KIFC1 KIT KLC3 KLF10 KLF2 KLF4 KLF5 KLK10 KLK11 KLK5 KLK7 KLK8 KLRB1 KLRC1 KNSTRN KPNA2 KRT1 KRT10 KRT14 KRT15 KRT16 KRT17 KRT18 KRT19 KRT2 KRT23 KRT28 KRT31 KRT36 KRT5 KRT6A KRT6B KRT6C KRT7 KRT77 KRT78 KRT8 KRT80 KRT85 KRT9 KRTDAP KYNU L1CAM LAD1 LAMA2 LAMA4 LAMB1 LAMB3 LAMB4 LAMC2 LAMC3 LAMP5 LAPTM5 LBH LCK LCP1 LCP2 LDB2 LDLR LEPR LGALS1 LGALS7 LGALS7B LGALSL LGI3 LGI4 LGMN LGR5 LHX6 LIFR LILRB2 LILRB5 LIMS2 LMCD1 LMNB1 LMNB2 LMO2 LMO4 LMO7 LMOD1 LMTK1 LOX LPCAT2 LPL LRATD1 LRRC10B LRRC15 LRRC17 LRRC32 LRRC8C LRRN4CL LRTM3 LSAMP LSP1 LST1 LTB LTB4R LTBP1 LTBP2 LTC4S LUM LY6D LY6G6C LY86 LYL1 LYN LYPD3 LYST LYVE1 LYZ MAB21L4 MAD2L1 MAF MAFB MAFF MAGI1 MAL MAL2 MALL MAMDC2 MANSC4 MAP1B MAP3K11 MAP3K8 MAPK13 MARCKSL1 MARCO MATK MATN2 MATN3 MATN4 MB MBP MCAM MCF2L MCM7 MCOLN3 MCTP1 MDK MECOM MEDAG MEF2C MELK MEOX1 MEOX2 MEST METRN METRNL MFAP4 MFAP5 MFSD12 MGAT4C MGLL MGP MGST1 MIA MIDN MKI67 MLANA MLPH MME MMP1 MMP10 MMP16 MMP17 MMP19 MMP2 MMP23B MMP7 MMRN1 MMRN2 MNDA MPEG1 MPP7 MPZ MPZL2 MRAS MRC1 MRGPRF MRTFB MS4A2 MS4A4A MS4A6A MS4A7 MSLN MSR1 MSX1 MSX2 MT1A MT1E MT1G MT1H MT1M MT1X MT2A MT4 MUC15 MUCL1 MX1 MXD3 MXRA5 MXRA8 MYBL2 MYC MYCT1 MYH11 MYL9 MYLK MYO10 MYOC MYOT MYRIP NAMPT NAV2 NCAM1 NCAPD2 NCAPG NCCRP1 NCF1 NCF2 NCF4 NCKAP1L NCKAP5 NCOA7 NCOR2 NDC80 NDNF NEBL NEDD4L NEDD9 NEFL NEFM NEGR1 NEK2 NELL2 NES NEURL1B NEXN NFATC2 NFIL3 NFKBIA NFKBID NFKBIZ NGFR NHERF2 NIBAN1 NICOL1 NID2 NIPAL1 NKAIN3 NKAIN4 NLRP3 NMU NNMT NOL4 NOS3 NOSTRIN NOTCH3 NOTCH4 NOTUM NOVA1 NOVA2 NPDC1 NPPC NPR1 NPR3 NQO1 NR2F1 NR2F2 NR4A1 NR4A2 NR4A3 NR5A2 NRARP NRG2 NRGN NRN1 NRP1 NRP2 NRXN1 NRXN3 NSG1 NTM NTRK2 NTRK3 NUAK1 NUDT4 NUDT8 NUF2 NUSAP1 OBP2B OCA2 ODC1 OGN OLFM1 OLFML2A OLFML2B OLFML3 OMD OSR2 P2RY13 P2RY14 PALMD PAM PAMR1 PAPPA PAPPA2 PARD6G PARM1 PARP14 PAX3 PBK PCDH12 PCDH17 PCDH19 PCDH8 PCDH9 PCLO PCNA PCOLCE PCOLCE2 PCP4 PCSK1N PCSK2 PDE2A PDE4B PDE5A PDGFB PDGFD PDGFRA PDGFRB PDGFRL PDIA5 PDK4 PDLIM3 PDLIM4 PDPN PDZK1IP1 PECAM1 PEG10 PEG3 PERP PGF PGM2L1 PGM5 PHACTR1 PHGDH PHLDA1 PHLDA2 PI16 PIEZO2 PIF1 PIK3C2G PIK3R3 PIM1 PIM3 PIP PKHD1L1 PKIB PKMYT1 PKP1 PKP3 PLA2G2A PLAAT3 PLAC9 PLAT PLAUR PLBD1 PLCB1 PLCB4 PLD4 PLEK PLEKHA4 PLEKHB1 PLEKHH2 PLK1 PLK2 PLLP PLN PLP1 PLPP1 PLPP3 PLVAP PLXDC1 PLXNC1 PLXND1 PMAIP1 PMEL PMEPA1 PMP2 PMP22 PNLIPRP3 PODXL POF1B POSTN POU2F2 POU3F1 PPARGC1A PPFIBP1 PPIF PPP1R12B PPP1R14A PPP1R14C PPP1R15A PPP1R1B PPP1R9A PRC1 PRCP PRDM1 PRELP PREX2 PRICKLE1 PRIMA1 PRKCH PRND PROX1 PRPH PRRG4 PRRX1 PRSS23 PRSS3 PRSS35 PRXL2A PSAT1 PSORS1C2 PTCH2 PTGDS PTGER1 PTGER3 PTGFR PTGIS PTGS1 PTGS2 PTH1R PTHLH PTK6 PTN PTPN7 PTPRB PTPRC PTPRD PTPRE PTPRF PTPRM PTPRZ1 PTTG1 PTX3 PXDN PYCARD PYDC1 QPCT RAB11FIP1 RAB25 RAB32 RAB3IP RAC2 RACGAP1 RAD51AP1 RALGAPA2 RAMP1 RAMP2 RAMP3 RAPGEF3 RAPGEF5 RARRES1 RARRES2 RASD1 RASGEF1B RASGRP3 RASIP1 RASL12 RASSF6 RBP1 RBP4 RBP7 RCAN1 RCAN2 RDH10 RDH12 RDX REL RELN RETN RGCC RGS1 RGS16 RGS2 RGS3 RGS5 RHOB RHOD RHOH RHOJ RHOU RHOV RNASE1 RNASE6 RND3 ROBO2 ROBO4 ROPN1 ROPN1B RPS6KA2 RRAD RRM2 RSAD2 RSPO4 RUNDC3B RUNX1 RUNX1T1 RUNX3 RXRG S100A1 S100A14 S100A16 S100A2 S100A4 S100A8 S100A9 S100B S1PR1 SAA1 SACK1D SAMD5 SAMHD1 SAMSN1 SAPCD2 SAT1 SBSN SBSPON SCARA3 SCARA5 SCARB1 SCD SCEL SCG2 SCG3 SCGB1D2 SCGB2A1 SCGB2A2 SCGB2B2 SCGB3A1 SCN3B SCN7A SCN9A SCRG1 SCX SDC1 SDC2 SDCBP SDR16C5 SDR9C7 SEC14L1 SELE SELENBP1 SELP SEMA3A SEMA3B SEMA3C SEMA3D SEMA3E SEMA3G SEMA6A SERHL2 SERPINA1 SERPINA12 SERPINB12 SERPINB13 SERPINB2 SERPINB3 SERPINB5 SERPINB7 SERPINB9 SERPINE2 SERPINF1 SERPINI1 SERTAD1 SESN3 SFN SFRP1 SFRP2 SFRP4 SFRP5 SFTPC SGK1 SH3BP5 SHANK3 SHC4 SHE SHROOM4 SIGLEC1 SKIL SLA SLC12A2 SLC14A1 SLC16A10 SLC18A2 SLC22A3 SLC24A1 SLC24A5 SLC25A25 SLC25A5 SLC2A1 SLC2A3 SLC34A2 SLC35F1 SLC39A10 SLC40A1 SLC45A2 SLC5A3 SLC5A8 SLC6A17 SLC6A6 SLC7A11 SLC7A2 SLC7A5 SLC7A8 SLCO2A1 SLCO2B1 SLCO4A1 SLFN5 SLIT2 SLIT3 SLITRK6 SLPI SLURP1 SMAD1 SMAD6 SMC2 SMC4 SMIM22 SMIM5 SMOC2 SNCA SNCG SOCS2 SOCS3 SOD2 SOD3 SORBS1 SORBS2 SORCS1 SORL1 SOSTDC1 SOX10 SOX17 SOX18 SOX2 SOX4 SOX7 SOX8 SOX9 SPAG5 SPARC SPARCL1 SPATA13 SPC25 SPECC1 SPHK1 SPI1 SPINK5 SPINK6 SPINT1 SPINT2 SPNS2 SPON2 SPRR1B SPRR2E SPRY1 SPTBN1 SPTSSB SRGN SRPX SSPN ST8SIA4 STAB1 STAB2 STAC2 STC1 STEAP4 STK17A STK32A STMN1 STX11 STXBP6 SULF1 SULT2B1 SYNE1 SYNE2 SYNM SYNPO2 SYT1 SYT8 SYTL2 TACC3 TACR1 TACSTD2 TAGAP TAGLN TAMALIN TBX1 TBX15 TBX2 TBX3 TCEAL2 TCHH TEK TENM2 TESC TFAP2A TFAP2B TFCP2L1 TFF3 TFPI TFPI2 TGFB2 TGFBI TGFBR2 TGFBR3 TGM1 TGM3 THBD THBS1 THBS2 THBS4 THEM5 THSD4 THSD7A THY1 TIE1 TIMP1 TIMP3 TINAGL1 TINCR TIPARP TIPE1 TK1 TM4SF1 TM4SF18 TM7SF2 TMEM100 TMEM154 TMEM176A TMEM176B TMEM204 TMEM213 TMEM238 TMEM255B TMEM40 TMEM45A TMEM54 TMEM79 TMEM88 TMOD2 TMPO TMPRSS11E TMSB4X TMTC1 TNC TNF TNFAIP2 TNFAIP3 TNFAIP6 TNFRSF10B TNFRSF10D TNFRSF11B TNFRSF12A TNFRSF18 TNFRSF1B TNFRSF4 TNFSF10 TNFSF13B TNFSF14 TNFSF9 TNNC1 TNNI2 TNNT1 TNNT2 TNNT3 TNS3 TNS4 TNXB TOB1 TOP2A TP53AIP1 TP53I11 TP63 TPM1 TPM2 TPPP3 TPSAB1 TPSB2 TPX2 TRAT1 TRIB1 TRIM29 TROAP TRPM1 TRPS1 TSC22D1 TSHZ2 TSPAN11 TSPAN12 TSPAN15 TSPAN18 TSPAN2 TSPAN5 TSPAN7 TSTD1 TTK TTN TTYH1 TUBA1B TUBA1C TUBA4A TUBB TUBB2A TUBB2B TUBB4B TWIST1 TWIST2 TXN TXNIP TYMP TYMS TYR TYROBP TYRP1 UACA UBE2C UBE2S UBE2T UBR4 UCP2 UNC5B UPP1 UTRN VAMP5 VAMP8 VCAM1 VCAN VEGFA VEGFC VEPH1 VIM VIT VMO1 VSIG4 VSNL1 VWA1 VWF WARS1 WFDC1 WFDC2 WFDC3 WFS1 WIF1 WNT2 WNT4 WNT6 XAF1 XBP1 XCL1 XCL2 XKR4 YPEL2 ZC3H12A ZEB1 ZEB2 ZFP36 ZG16B ZNF267 ZNF331 ZNF385D ZNF521 ZNF683 ZNF750 ZWINT
